Paper: PMC6487100
Gene lists read by software from the paper's tables and supplementary files (Rummagene). Names were converted to human gene symbols, whatever the organism studied; row order is not kept.

Column: 3618103.f1.xlsx-Supple_Table_1-Unnamed_2; JDR2019-3618103.nxml--Genes
Caption: Supplementary Table 1: genes and SNPs evaluated. Supplementary Table 2: genotypes and risk of gestational diabetes mellitus  Click here for additional data file
Genes (7): IRS1 KCNQ1 CDKAL1 TCF7L2 IGF2BP2 GCK KCNJ11
